Paper: PMC7821541 (part 1 of 2)
Gene lists read by software from the paper's tables and supplementary files (Rummagene). Names were converted to human gene symbols, whatever the organism studied; row order is not kept.

Column: 13059_2021_2261_MOESM2_ESM.xlsx-S6-Unnamed_7
Caption: and MSI—microsatellite unstable based on previous literature and in-house molecular analysis [5] (Additional file **2**)  Additional file 2: Table S1. Molecular subtyping in gastric cancer cell lines. Table S2. Categories of isoform identified. Table S3. Correlation between predicted transcriptome (Iso-seq) with promoter activity (proActiv) at different gene lengths. Table S4. Correlation coefficient between Iso-seq and proActiv. Table S5. List of unique peptides in Iso-seq sequences and not found in Gencode v32, validated from mass spectrometer data. Table S6. Down-regulated promoter (tumor vs normal). Table S7. Up-regulated promoter (tumor vs normal). Table S8. Gene-specific outer/inner primers used for RLM-RACE
Genes (1880): TMEM192, MFSD11, ACOX3, RND2, AK3, NAA30, ID3, HSPB1, TMEM154, KRCC1, CYBRD1, MOGAT2, ETF1, OPTN, KANK2, PTPRH, AGPAT1, ACSL3, PDK4, ZNF471, POLR2E, PDGFD, DET1, ACAD11, RHOU, SRF, RBKS, GPLD1, PSCA, PGCKA1, AHCYL2, RER1, SEC11C, BICDL2, PLPP1, ADH1C, CXCL14, NDST1, AKAP12, CTNNBIP1, DCTN2, BHLHA15, CAP2, GTF2B, FBXO34, STOML1, KHK, IL6R, MVK, AHNAK, ACOT11, EXT2, ENPP3, ENTPD5, PRR5, EPHX1, CCNG2, CA2, DCAF5, LPCAT4, CRBN, PHF13, RGS10, SCNN1G, TNIP1, ISOC1, TTC38, CKB, FGD4, GSTA4, TMBIM6, DHRS7, TRIM40, TMEM256, CYP4F12, PCCA, ISCA2, DSC2, STRADB, MAGED2, GDPD2, COMMD8, HECTD2, CREB3, SLC2A11, COX6A1, NADK, TM2D3, MRPL49, USP19, NR4A2, NBL1, TM7SF2, TTLL12, PDCD4, NXN, ESRRA, DYNC1LI2, ZNF219, MAGI3, PIGR, OTC, MPP7, CCDC107, SLC15A1, PTPA, SGSM3, SLC46A1, SASH1, ANXA6, KALRN, UBE2J1, BABAM1, CLDND1, CAPN2, FAM47E, ME1, LRSAM1, DORIP1, ITM2A, RAP1A, POPDC1, GK, GNG2, CPXM2, PAIP2B, SMAD9, DENND2B, TXN2, NFKBIA, TMEM109, HEBP1, CSRP1, CBY1, HMOX2, PID1, BCO1, FAM13B, MYO1C, TMEM167B, MYO15B, FEZ2, BCAS1, CLTB, CRTAP, MYADM, CIPC, LRRFIP1, PAX9, THSD4, ZFAND3, ELL2, ACE, SYTL2, KIAA0232, KLC1, DIPK1A, PPP1CC, DNAJB9, PLA2G4B, PIGH, FAM13A, GYG1, NCK2, SLC6A19, NR3C1, MTERF2, KLHL26, KLHL2, SLC2A12, ZNF395, RASL12, NDFIP1, TCF25, TMEM238L, KLF6, SELENOK, GSTM4, PBX1, HIBCH, CLCA2, APOBEC1, PMP22, NIPSNAP2, DEPDC7, SLC9A4, SSR4, TMEM184B, RTRAF, ME2, SMPD1, TBC1D1, SYTL1, TUBG2, SULT1A1, CFL2, ANAPC16, RBP2, UBALD1, VAPA, DCTN3, STRN3, FAM117A, MYL6, FERMT2, ZNF274, SYNGR1, FMO5, MKRN2OS, ACP3, DGLUCY, GNA11, TINCR, ACTR1A, PRKCD, TENT5A, FOS, CHPT1, ACADL, CDKN1A, CROT, PRKAB2, MPC1, TLN1, EXOC7, ADIPOR2, BDH2, TRPT1, GPR155, GPR108, ZFAND2B, TXNRD2, MMP28, NCOA4, UBAP1, WBP2, PPT2, DMPK, GYPC, WASF2, DDX60, PLPP3, SEPTIN10, ECI2, NDUFS4, APOA1, DNAJC18, C2CD2L, BTD, RBPMS, CYSTM1, CAMK2G, FAHD2A, PLEKHG5, SVIL, HMGCL, CRADD, GJB6, GLIPR2, NUDT22, BCHE, VPS26C, KRT20, PDHB, LRRC3, ITIH5, ZNF467, HDC, ARPC2, SH3PXD2A, CCDC92, SRSF5, FUT9, NATD1, EPB41L1, GRAMD2B, TXNDC15, SCEL, DLC1, FEZ1, CDK20, EPHA7, DUT, HK1, BRD2, DAPK2, IMMT, KLF9, LNX1, TCEAL7, GULP1, ALDOA, ZHX1, TLE2, YPEL5, PCK1, DHRS12, AQP3, ADIRF, NCALD, RTN4, TMT1A, MAOA, SLC39A5, CYTH1, MT1E, CDC14A, BCAR3, DHCR24, KDM6B, TTC7A, CCDC85C, EIF4G2, RFFL, HIGD1A, TIMP3, XKR8, RNF141, NLGN4X, AFG3L2, GLTP, ZMAT5, SATB1, MPP2, FBXO32, CTSF, ABHD5, MON1A, PTPRS, YPEL3, AAAS, GNG7, IK, AIF1L, CAMK1, STARD10, CREB3L3, RIPK4, SLC60A1, COXFA4, CASTOR1, VTI1B, PTGER4, CRYL1, CPA2, ILK, NR2F6, LAMTOR1, RPS6KA1, TM6SF2, SEMA3B, TMEM59, CLYBL, PITPNM3, SUSD6, WIZ, ALAS1, CLIP4, PECR, PEX26, RARG, AKIRIN1, LHPP, SNX9, CSTA, PDE4D, ACE2, SALL2, CYP4B1, ARHGEF3, IGFBP5, HSPA8, ARFGAP2, CBX7, F13A1, PPCS, MAP2K7, ZNF410, C11orf86, SULT1A2, POMGNT2, HOMEZ, EEF2, KATNBL1, ZMYND11, LARP6, TNXB, CES3, TUSC2, PNPLA2, FAHD2B, NACAD, SEC31A, DUSP19, C3orf18, PORCN, MXD4, KLF4, ZBTB7C, IRAG1, SELENOW, CHMP2A, UQCRQ, DSTN, VILL, KLF10, SEC16B, CDHR5, INSC, SLC35G1, CLIP1, MRPL33, OSBPL1A, INKA2, SREBF2, CLEC3B, PHF1, CRYBG3, HBEGF, GAB1, MPP1, SNX17, SLC30A4, OXCT1, OSTF1, GUCD1, VLDLR, ACADS, CLIP3, EPN3, SNX1, PJA2, CA11, DYSF, ATP2A3, TMEM134, PERP, JADE2, ATP5F1A, ITGA7, MFSD2A, MFAP4, PHYH, WASHC3, ELP6, GSTA1, PPP2R3A, LAMA4, AADAC, PHACTR2, ARL8B, PPP4R1, USP47, SUSD2, ACSF2, S100A8, DCUN1D4, SNX2, FOXN3, COL4A6, IFT20, S100A2, TBC1D14, SCFD1, SPATA6, SUMF1, ARRB1, CRYBG1, SLC25A16, GPRIN2, CDC42EP4, CES2, PIM2, TIPE1, TBC1D25, PITPNA, RAB5B, SRPK2, CASP7, WSB2, RGL2, NUMB, TMEM129, FAXDC2, LPAR1, NECAP1, RILP, RMDN3, FBXO8, ISCU, ZBTB4, RSU1, FOSL2, PPP1R14A, SERTAD3, FAM219B, PRR13, MGST3, NAAA, DAAM1, RASSF5, UBC, EVI5L, SDHD, EPB41L4B, KCNQ4, SH3BGRL2, NCS1, MALL, ACSL5, DAAM2, PHF2, CDC37L1, HP1BP3, PBLD, SDCBP2, MBD1, GEM, SEC24A, CIMAP1C, ACADM, CAST, JMJD7, DST, TKFC, TOR1AIP1, PLCB3, ZER1, GNB1, DAPK3, RETSAT, CCNYL1, HADH, DGAT1, BBS1, ARFIP1, CHP1, TBC1D22A, KLHL36, ZBTB22, MRPL43, CORO1C, STK24, EXOC3, MED9, EZH1, DNASE1, SNN, SCRN2, TFF1, HDHD2, EIF3L, NRP2, MXD1, ARHGEF28, HADHA, JOSD2, NOP53, ITGB4, FLII, USP16, TSC22D3, RASGRP2, KCNK10, LIMS2, PHGR1, ETFBKMT, TMEM25, ARHGEF25, DNMBP, RASGEF1C, KRT5, TBC1D10A, NR3C2, MAPKBP1, GMPR2, RNF10, NAGK, HDAC3, FAM114A2, C16orf54, UGP2, DDHD2, NDUFB8, GCNT4, RNASE1, ZNF540, SLC48A1, ACAA1, BPHL, SUCLA2, STIM1, FOSB, WDR20, NMRK1, ZNF488, FUNDC2, BTG1, PADI1, TSLIG3A, MBNL1, SLC25A34, CC2D2A, TMBIM1, NUCB2, RAF1, ATP6V0A1, GPM6B, ANTXR2, TSHZ1, EPS8L2, UBXN6, PALLD, NFIC, RGS5, THRB, BCAR1, PMPCB, CCSER2, TPD52L1, MITF, TMEM47, HERPUD1, ATP13A4, SUCLG2, STAT6, ATP5PF, RUSC1, SEC14L2, TACR2, SMDT1, SLC25A23, PRNP, RAB10, XDH, RFK, SBDS, ATP1B2, SPOP, PPP1R11, SEC23A, NDUFA9, ZNF658, ZNF25, GPER1, ZNF331, SLC51B, FBXO7, SPATA20, C16orf86, ARL4A, NDRG4, PAQR7, GDPD3, CLK1, SRR, PAIP2, MDP1, SLC7A3, PDLIM4, SCIN, UGT2B7, AHNAK2, ZFAND6, KIAA1191, CHAC1, DBNL, COL4A5, MST1, MEP1A, SLC16A5, TMEM125, CLPTM1, STK32B, ARHGEF2, STUB1, TIAM1, MSN, PFDN5, MAF1, ENOSF1, MMUT, SKP1, IDH1, SLC5A9, LGALSL, FXYD6, RALB, EVPL, MNT, DOLPP1, RABAC1, IQSEC2, ACSL1, HYI, VSIG2, CRY2, DHRS4, CADM3, AP1S2, CERT1, CSRNP1, CCNDBP1, MAB21L4, MAMDC2, FAM120AOS, KLK13, CALD1, FABP1, ACO1, EIF3K, KIT, CGNL1, SERINC1, CYB5D2, ATP5PB, MAPK3, TLE5, CZIB, ARG2, MME, MAP3K20, GSTZ1, ASAP3, CYFIP1, SMIM14, PIANP, RPL5, GHITM, CSPG4, IMPA2, RRAGC, KRT16, WDTC1, ARHGEF6, CTTNBP2, TALDO1, COQ8B, SEPTIN9, ZCCHC12, SCMH1, HSPB8, GRIA4, BZW2, PGAP4, NDUFB7, BCL7B, ALPI, NKIRAS1, NIPAL3, UBTF, TUBA1A, BCL2L2, MGST2, SAT2, FBXO10, GPX3, MYO1A, B2M, ZNF185, SOX17, NUDT9, PCYOX1, DNAJB5, PHC2, PPM1A, PLPP7, ECSIT, PAQR8, ARC, SLC39A14, EPN2, DYNLL1, GUCY1B1, CYSRT1, DZIP1, MT2A, RDH5, DAZAP2, NIBAN2, PAMR1, PRDX2, FLNA, PPP1R16A, PYURF, PSKH1, NEK7, SERGEF, WDR5, MRPL54, RAB4A, RAB38, TAB2, SNRNP35, ANXA1, GGN, ZNF277, LRP10, LASP1NB, GYS1, ESRRG, FHL1, SNCG, PEX11G, MLLT11, CYP27A1, RAB6B, PKIB, PIP5K1C, MMRN1, SIRT2, SSBP2, TRIM39, HERC3, TXNDC11, NDUFA13, SLC25A42, CCDC90B, CYB5A, LYPD5, MIB2, GPRASP2, ZBTB16, PNRC1, PPP2CB, ZNF34, ARHGAP10, PHKB, ALDH2, ATPAF1, RERE, RXRB, LRRFIP2, PGAM1, NFE2L2, VPS4A, FBXW5, DMD, ANGPTL4, SARAF, ACAD8, DDO, CDS1, PLCD4, SMARCA2, ATP5F1D, PEX19, EPN1, SPTBN1, COQ4, KCTD2, IGSF3, ERLN, CIDEC, LHFPL2, PPARD, TINF2, WFS1, VAT1L, RIT1, NIPAL4, ZBTB17, SECISBP2L, DCAF11, SLC25A36, SIDT2, CMAS, AQP11, IL1RN, TRPC4, ADA, PNKD, TMEM37, VMA22, KDM4B, SLC25A12, CNN3, ZFP28, DMKN, LRRC75A, NUMA1, CYP2C18, ARL2BP, ZNF425, FOXA3, UQCR11, SMIM12, BCKDK, ACACB, GPBP1L1, KIF1C, AOC3, MED16, DHPS, REEP6, MYORG, ADIPOR1, GNA15, FKBP5, VAMP4, AMPD2, AKR1B10, RGS9, KHNYN, GPI, RBSN, SCN7A, MTCH1, TMEM42, ATP5MC3, C11orf24, ITPK1, CALM1, OTOP3, FAM50B, CNBP, PLEKHO1, ADGRL2, NR1H2, ADAM33, IGBP1, CYB5R3, TTC39A, GABARAP, C14orf119, TRIOBP, PPP1R12A, PHACTR4, TCEA2, CXXC1, MS4A8, SEMA3D, MOAP1, MOB3C, OSBPL7, HDAC9, PRAP1, SPATS2L, ATXN1L, FAM3A, CHL1, DERL3, ECH1, ALDH6A1, BOLA1, GAP43, RHCG, STAG2, BAD, MGAT3, LMOD1, WNT9A, DCAF6, SETD3, ATOH8, IFRD2, CFL1, SERTAD2, DBI, KLK11, PPL, PARVA, OTUD5, POLR3GL, IDNK, CCNG1, ARLN, TAGLN, CIRBP, SAR1B, RPL9, MVD, MAST4, HMGB1, PDZD4, GRSF1, COPS4, ROGDI, GLYR1, ZFP36, SFRP1, SMIM19, STX12, SLC5A1, FAM229B, ANO10, NCKAP1, PPP2R5D, CLASP2, SDHB, SDHA, TXNDC5, TUBB2A, CFD, COX7A2L, CCDC69, HRH2, SECTM1, CRYBG2, PRSS23, NDUFA10, APBB1, SPPL2A, DDX5, LYSMD4, PRKACB, LYNX1, RRAS, EIF4EBP3, DLG4, ACAT1, ZDHHC15, CXCL12, TADA2B, KIAA0513, VSIR, CRISPLD2, SH3BGRL, MLYCD, CDC14B, FKBP8, AFF1, DNAJC5, PLIN3, BDKRB2, ITFG1, SIAH1, BTNL8, SHMT1, SOCS3, CPTP, ABHD8, PNPLA4, TMEM219, ARL14EP, CALCOCO1, PLLP, CTSE, BICD2, UBE2D3, STARD4, RBM5, PARD6G, ZBTB21, ESPL1, GJC1, CAVIN1, TSPAN7, HPGD, MVB12A, CRYZL1, PPP6R2, PMM1, ALDH9A1, PGRMC2, MAP2K4, LMBR1L, MPDU1, IL11RA, AKTIP, UMAD1, PACSIN2, BECN1, NPC1L1, PPP2CA, SLC25A4, ZNF524, GLUL, PEPD, NSA2, CUEDC2, TOLLIP, ECM1, FBXL12, SGSM2, PLS1, MT1X, USP4, FAM228B, EOLA1, SOSTDC1, EPHX2, ZFP36L1, NDUFV1, AKAP1, PIN1, AUH, ROR2, RMND5B, COX7B, ATOSB, OXR1, C1orf210, EEIG1, UGCG, YIPF5, ZEB1, NPTN, MAPK7, TGFBR3, DTX3, SNAI3, DERL2, TPST2, ME3, TMLHE, CSTB, NXPH3, ITPKB, DCAF8, RSPO2, ARL3, SLMAP, EIF4EBP2, MAPRE3, ATL2, EMP3, SEPTIN5, MIA2, CNOT12, ZNF821, SGK1, AKR1A1, HACE1, ARHGEF37, UGT1A1, PKIG, IL20RB, PKP1, GABARAPL2, SPAG16, MYZAP, PCOLCE2, SMAD7, PDPK1, PPP1R15A, NDEL1, GPD1, TPM2, SLC22A5, ARMCX2, NDRG2, EPB41L4A, GSTM2, FOXF1, NPEPPS, BBS2, AMT, BRK1, PRKAR2B, ABCD3, UQCRC1, CHKB, TOB2, UQCRC2, MAN2C1, PER3, AGPAT3, DNAJB1, RAB1B, CAT, SPART, RBPMS2, ABAT, ZNF626, RGS2, TTC22, DGKG, HECTD3, KLF3, HADHB, NIPSNAP3A, ACSF3, ACAP3, PHAX, FABP5, TMEM171, PELI3, MSRB3, PYGM, MOCS1, BAG3, RAB3A, POLD4, LSP1, PTGR1, COPS3, SCAMP1, MTMR4, PAFAH2, ACADVL, GSN, SMPD3, GALK2, PAPSS1, SCUBE2, L3MBTL4, ARID5A, PHETA1, ATP6V1D, SCP2, NDUFS3, S100A14, STOM, CAPN15, HNF4A, ETFA, MASP1, RALGDS, ARHGAP27, NUDT7, PGM1, TMEM128, DOCK9, MTF1, SORBS1, ESPN, SULT2B1, N4BP1, CRABP2, CHST15, ACER2, ACY1, ASCC2, TAX1BP3, TCN1, ZYG11B, MXI1, PIM1, CYP4F2, FBXW4, PDE1B, ERGIC1, DSP, SLC25A26, ACTR1B, ABCG2, KIAA1671, GINM1, AKR1C3, PGD, TRIP10, NFE2L1, MEIS2, NLRX1, DUSP3, UBXN1, ADTRP, GEMIN4, TOB1, COX5B, SMPDL3A, SERPING1, ANGPT1, CPQ, VAMP2, MGAT1, USP2, CHODL, TDP2, KAZALD1, AMIGO1, ARMCX5-GPRASP2, ECHDC2, MAPT, MTARC2, NFIA, KCTD21, TST, PYROXD1, TENT5B, DSG3, TMEM92, TMEM54, ACOX1, PLEKHM1, NAA60, NUDT4, RPP14, SELENBP1, PINK1, TMEM9B, FBXO3, CALM2, MKNK2, BLVRB, TRIM50, VCL, SLC44A2, ATF3, SCOC, SH3GL1, ZZEF1, DHRS11, CASP9, C17orf58, ADI1, SH2B1, CRELD1, AMN, HDLBP, ADAMTSL4, KYAT3, FADS6, PRMT2, SLC16A9, TNPO2, RAB17, ZNF276, CBR1, FNBP1, AK4, PRDX5, C11orf52, SLC41A2, UFSP2, CAV1, ALKBH7, TOM1, ZFYVE1, SMOC2, SGCA, CTPS2, TRIP12, GRPEL2, IL10RB, TIFA, SLC49A3, LSS, STBD1, ATP2B4, RFX2, UBE2G2, AKR7A2, TSPYL2, STX5, FAM3B, CDKN2B, PHC1, SLC7A9, UCK1, B3GNT5, GPCPD1, STK40, CTDSP1, ABLIM3, RND3, PIP4P1, MAT2B, ASAH2, CLCA4, LYRM9, ZNF839, PLAC8, EML1, TLR3, ALDOB, BTBD7, GRHL3, WLS, UBE2B, SEMA4C, HCFC2, IFT74, SUN2, NIT1, MTMR10, COQ6, SLC7A8, TOM1L2, DOP1B, SCAMP2, RGN, PITX1, SPRYD3, HEMK1, PTGR3, ABRAXAS1, ZNF57, CLIC3, YIPF1, CAPNS1, RAB18, TMEM35A, DCLK2, EXOC6B, AKR1C1, ATOSA, RNH1, PELI1, TMEM120A, COPS7A, ADAMTS1, AKR7A3, PCK2, MPZL2, ST6GALNAC6, GTPBP1, STON1, FKBP1B, JOSD1, QDPR, ETFDH, NQO1, WBP1, FEM1C, TMEM161B, SYNJ2BP, KANK1, SPAG7, SLC2A2, ST3GAL3, IFT38, EDN3, CNDP2, HSD17B4, C6orf132, FRMD4B, HECTD1, PTK6, AGBL5, ALDH3A1, PLEKHA7, TMEM14A, SLC25A46, LDHD, PTGS1, NDUFB5, TPRG1L, ADAMTSL3, UROD, PDLIM2, MPI, GADD45B, RNF185, PDE5A, RHOT1, GALNT11, C1orf115, G3BP2, FUCA1, GPAT3, GCG, HAGH, RAB4B, MIDEAS, OSGIN1, SLC16A7, ADD1, TENT5C, OLFML3, SUSD4, RAB37, CXCL17, BMERB1, REEP2, ATF4, TP53I3, CREM, IL17RC, ARRDC4, FBXL5, PMVK, AKR1C2, C16orf89, PEBP1, MAPK6, PLXNB3, RPL36AL, PPP1R21, TICAM1, DGKD, MAFF, GID4, SPRYD4, NDUFS7, SIK2, SC5D, BKGD, RFLNA, VAMP1, ZNF358, OCEL1, TRIM23, KLHDC8B, TEF, SEC22C, GNAI1, ENTPD7, TSPAN2, EIF3F, CPT2, SIK3, CASZ1, CALM3, MRAP2, GPT2, FA2H, TUBB6, ANK2, NR0B2, MYL9, UBE2E1, RBM47, BTN2A2, PLRG1, UBA7, HACL2, MYL12B, CITED2, FAM131A, FAM241A, ARSA, CDHR2, SLAIN2, WDR13, TADA3, KRT6A, FSIP2, TMCC3, AKAP10, IDH3G, ABCC5, GALT, EAF2, IFT27, SLC31A2, NR4A1, SNRPN, CDIP1, GPD1L, TFF2, RGMA, SNX24, MCEE, NPR1, ZSCAN18, UAP1, METTL9, ZDHHC3, DLST, CORO6, ZSWIM8, VPS51, TMEM79, LMBRD1, YJU2, SNX21, ZBTB7B, CKAP5, CSDE1, NTN4, EGR1, CHMP5, BTBD6, POLI, RAB27A, ZFYVE21, EEF1D, NR1H3, ZBED11, ALAD, ACOX2, SELENOS, ZNF688, LIMS1, LRRC49, HSD17B2, GSTK1, PGC, VEZF1, WDR47, HIPK3, RNASE4, HSP90AB1, NISCH, CAPN13, NUDT16, DHRS1, NR1D2, DHX32, PGPEP1, TGM3, MYEF2, TESK2, FBXO25, COQ9, SLC25A53, CNPPD1, IGFBP6, FMO4, SLC25A5, XPA, SORBS2, SEMA4A, C1orf116, DUSP22, KGD4, AP1B1, GABARAPL1, TEAD1, CYB5R1, REEP1, RPS3A, DAPP1, SLC22A17, RECK, MICALL1, EIF4H, SLC46A3, SEMA6D, ACBD4, GLRX, CHMP6, HPCAL1, IFI27L1, TMX4, TXNL1, PAFAH1B1, RPS6KB2, SPON1, INSIG1, SNAP29, JAM3, CERK, HDAC5, PDCD6IP, BTC, DELE1, DMAP1, TEAD3, ACY3, FAM168B, GJB2, GFOD1, TMEM222, RXRA, CHCHD10, TNS3, PITHD1, NEU4, CYP2J2, ZNF580, DNMT3A, SLC29A1, SPACA9, NIPAL1, MTFR1L, SLC25A45, PDLIM3, NHERF1, DCTN1, RUSC2, DUSP1, NTAN1, TNFRSF1A, ZFAND5, ACOT2, RUFY1, RALGPS1, CAPN5, VPS37C, AZI2, EDF1, NFIL3, RAB9B, CLDN15, PCDHGB7, RADIL, CIDEB, ZNF287, ZNF655, GTPBP8, FBXO30, ELOVL4, GRHPR, SUCLG1, FBXO9, PBXIP1, NDUFS2, ATRAID, N4BP2L1, SELENOM, NDFIP2, RAB11B, XYLT2, MYOM2, CMKLR2, TCP11L2, PDLIM7, AVPI1, MAP2K3, P4HB, NDUFA11, SMARCD3, ACSS2, XBP1, KAT2B, PXMP2, SLC12A6, SPTSSB, MAOB, ID1, SLC26A1, SMIM24, KLHDC2, TLCD4, ARMCX1, ARL6IP4, BCKDHA, SLC35A3, ZNF134, PER1, SLC25A11, FAM3D, SQOR, FCGRT, DYNC1I1, ACO2, EMP1, ACADSB, ETFB, CHP2, CCND3, ANXA11, P3H2, HMGCLL1, CYFIP2, TMED6, C1orf21, PRICKLE2, AMFR, NFASC, DERA, LTBP4, BEX4, FRMD3, SRP14, BAIAP2, CKMT2, RGMB, TBC1D17, SMARCA1, CDON, ABCD4, ZNF569, KLHL28, DGKA, PTBP2, P2RY2, VDAC2, FKBP11, RABGAP1L, PLCD1, PLEKHJ1, MDH1, SLAMF7, PTPN13, KRT13, SERTAD1, TMEM18, PPARGC1B, BPGM, POLDIP3, MEF2D, GNAZ, UBE2G1, LPCAT3, PALM, RAD23B, CLMP, SETD7, ERCC1, MFN2, RAB5C, CYB561D2, FAM161B, LYPD3, TGFB1I1, NOD2, PRDM1, ABL1, MRGPRF, ELOA, TIPARP, PDK1, TRAPPC12, SLC25A1, HINT3, RIOK3, EVL, NDRG1, HPS1, PDK2, MTTP, ATG4D, PALM2AKAP2, DEFA5, DNAJC27, MGLL, TMEM38A, PPP1R3C, GCNT1, RWDD1, FBXL7, PER2, CPE, ZC4H2, ERRFI1, APPL2, COBLL1, DECR1, SYTL4, TRIM3, SEPHS1, BLOC1S1, RPS6KA5, GNG12, PPP2R5B, TMEM8B, CAMLG, AAMDC, PCYT1A, HOXA4, PCMTD1, ATP11B, CHN1, SOCS2, TOX4, CAPN9, RNF11, ARL4D, MINDY1, LRRC41, FRZB, HSCB, PRMT9, PHYKPL, NECTIN4, CC2D1A, SH3GLB2, ZNF784, ALDH3A2, SENP7, CCDC25, PAOX, ALDOC, HMOX1, PPP1R14D, TXNIP, NIBAN1, ABHD6, BTF3, HAS3, ARFIP2, FECH, PRADC1, SLC25A20, FYCO1, CACFD1, ATP5PO, MARCHF2, ZNF446, NACC2, DNAJC8, CRAT, SNX3, COQ10A, MYL12A, INPP5J, CCNI, RIPK1, NEFL, PC, FTO, AKAP19, RABGAP1, LIX1, BTG2, AHCYL1
